Gene lists read by software from the paper's tables and supplementary files (Rummagene). Names were converted to human gene symbols, whatever the organism studied; row order is not kept.

Genes (1297): AAAS AARS1 ABCB10 ABCC4 ABCD3 ABCF2 ABRACL ACACA ACAD9 ACADM ACAT1 ACAT2 ACLY ACOT13 ACTL6A ADAT2 ADGRA3 ADI1 ADK ADSL AFF2 AFG1L AFG3L2 AFMID AGPAT5 AHCY AHSA1 AIFM1 AIMP2 AK2 AKAP1 AKIP1 ALAS1 ALCAM ALDH18A1 ALDH1B1 ALDH1L2 ALDH4A1 ALG1 ALG10B ALG3 ALG8 ALKBH2 ALKBH3 ALS2 ALYREF ANAPC1 ANAPC5 ANAPC7 ANKRD18A ANKRD22 ANKRD27 ANLN ANP32E AP1S1 APEH APEX1 APOO APOOL APP ARHGAP11A ARHGAP11B ARMC6 ARV1 ASF1B ASIC1 ASPM ASRGL1 ASS1 ATAD5 ATG4C ATIC ATP23 ATP5F1A ATP5MC1 ATP5MK ATP5PF ATP6V1C2 ATP8B4 ATPSCKMT ATXN10 AUNIP AURKA AURKB AZU1 B3GALNT2 B3GNT7 B4GALT2 BAG2 BAHCC1 BARD1 BBS5 BCAT1 BCAT2 BCKDHB BCL11A BCS1L BDH1 BET1 BEX1 BIRC5 BIVM BLM BLMH BMAL2 BMS1 BOLA3 BOP1 BORA BPI BPNT1 BRCA1 BRCA2 BRCC3 BRI3BP BRIP1 BTK BUB1 BUB1B BYSL BZW2 C18orf54 C1QBP C3 C5orf34 C8orf33 CA8 CABLES1 CAD CALR CAPNS2 CARNMT1 CAT CATSPER2 CBR4 CCDC138 CCDC15 CCDC150 CCDC18 CCDC34 CCDC86 CCNA2 CCNB1 CCNB2 CCNE1 CCNE2 CCNF CCP110 CCT2 CCT3 CCT4 CCT5 CCT6A CCT7 CD33 CDC20 CDC25A CDC25C CDC45 CDC6 CDC7 CDCA2 CDCA3 CDCA5 CDCA7 CDCA7L CDCA8 CDIN1 CDK2 CDK4 CDK6 CDKN3 CDT1 CEACAM6 CEACAM8 CENPA CENPE CENPF CENPI CENPK CENPL CENPN CENPO CENPQ CENPU CENPV CENPW CEP152 CEP20 CEP41 CEP55 CEP76 CEP83 CEP85 CERS6 CES1 CETN3 CFAP298 CFAP44 CHAC2 CHAF1B CHCHD3 CHD1L CHEK1 CHEK2 CHI3L1 CHID1 CHML CIP2A CISD1 CIT CKAP2 CKAP2L CKAP5 CKS2 CLCC1 CLDN12 CLEC5A CLN6 CLNS1A CLPB CLSPN CLTCL1 CMSS1 CMTM4 CNPY2 CNR2 CNTNAP4 COA6 COA7 COASY COCH COLGALT1 COMMD8 COMT COPB2 COQ3 COQ9 CORO2A COX15 CPAP CPM CPNE2 CPS1 CPSF2 CPSF3 CRLS1 CSE1L CSPP1 CSTA CSTF3 CTNNAL1 CTPS1 CTPS2 CTSG CYC1 CYP51A1 DACH1 DAD1 DARS2 DBF4B DCAF7 DCBLD2 DCLRE1A DCTPP1 DCUN1D5 DDIAS DDX1 DDX10 DDX41 DEPDC1 DEPDC1B DEPDC4 DEPTOR DESI1 DFFA DGKG DHCR24 DHCR7 DHFR DHODH DHX32 DHX33 DIAPH3 DIXDC1 DKC1 DLAT DLGAP5 DMAC1 DNA2 DNAAF10 DNAJA3 DNAJC11 DNAJC12 DNAJC19 DNM1 DNMT1 DNPH1 DOCK7 DPAGT1 DPH2 DPH5 DPH6 DPP3 DPY19L4 DRC8 DROSHA DSCC1 DSN1 DTD2 DTL DTNA DTWD1 DUT DYNLL1 E2F8 EAF2 EBF3 EBNA1BP2 EBP ECHS1 ECT2 EDEM3 EDIL3 EEF1AKMT1 EEF1E1 EFTUD2 EHMT2 EI24 EIF2B3 EIF2S2 EIF3B EIF3I EIF4EBP1 EIF5B EIPR1 ELANE ELOVL6 EMC1 EME1 ENAH ENO1 ENOPH1 ENOSF1 ENTPD7 ENTR1 EPRS1 EPX ERAL1 ERCC2 ERCC6L ERI2 ERI3 ERLIN1 ERMP1 ESCO2 ESD ESF1 ESPL1 ETV4 ETV5 EXO1 EXOSC2 EXOSC5 EXOSC7 EXTL2 EZH2 FAH FAM135A FAM161A FAM185A FAM216A FAN1 FANCA FANCB FANCD2 FANCI FANCL FAR2 FARSA FARSB FASN FASTKD1 FASTKD2 FAT1 FBL FBN2 FBXO22 FBXO45 FBXO5 FDPS FEN1 FERRY3 FH FIGNL1 FIRRM FKBP4 FKTN FLT3 FOCAD FOXM1 FOXRED2 FRRS1 FRY FXN GAL GALK2 GALNT7 GART GATB GATD1 GATD3 GCNT1 GEMIN5 GEMIN6 GEN1 GFI1 GFM1 GFUS GGCT GGH GINS1 GINS3 GINS4 GMNN GMPS GNB4 GNL3 GNPAT GNPDA1 GNPNAT1 GOLIM4 GOLPH3L GOT1 GOT2 GPATCH4 GPD1L GPI GPN3 GPR160 GPR63 GPR85 GPSM2 GPT2 GRAMD1B GRAMD4 GRB10 GSTCD GTF2H1 GTF2H3 GTF3C5 GTPBP10 GTSE1 GTSF1 GXYLT2 H1-5 H2AC12 H2AC21 H2AZ1 H2BC13 HACD3 HADH HASPIN HAUS1 HDAC2 HDAC8 HDDC2 HDHD2 HDHD5 HDLBP HEATR1 HELLS HEMK2 HGF HIBCH HIKESHI HILPDA HIRIP3 HJURP HLTF HMGN5 HMMR HNRNPAB HPDL HPF1 HPRT1 HSD17B10 HSD17B12 HSPA4L HSPD1 HSPE1 IARS1 ICE2 IDH1 IER3IP1 IFT122 IFT56 IFTAP IGF2BP1 IGF2BP3 IGSF10 IL18 IMMP1L IMMP2L IMPA2 IMPACT IMPDH2 INSR INTS13 INTS2 INTS7 INTS9 IPO13 IPO4 IPO5 IPO7 IQGAP3 IRAK1BP1 ITGB3BP ITM2C ITPA JAG1 KAT2A KCNK5 KCNN2 KCNQ5 KCTD3 KDSR KIAA0930 KIF11 KIF14 KIF15 KIF18A KIF18B KIF20A KIF23 KIF24 KIF2C KIF4A KIFC1 KLHL8 KNL1 KNOP1 KNSTRN KNTC1 LAIR1 LAMP5 LAPTM4B LARP1B LARP4 LARS1 LARS2 LAS1L LAT2 LCLAT1 LDAH LEO1 LGR4 LIAS LIN7A LIN9 LMAN1 LMAN2L LMNB1 LMNB2 LONP1 LPCAT2 LPL LRIF1 LRMDA LRP12 LRP3 LRP5 LRP6 LRP8 LRPPRC LRRC34 LRRC59 LRRCC1 LRRK1 LSM2 LSM3 LSM4 LSM5 LTV1 LYRM4 LYRM7 M6PR MACC1 MAD2L1 MAK16 MANEA MAP3K20 MAP7D3 MBTPS2 MCAT MCCC1 MCEMP1 MCM10 MCM2 MCM3 MCM4 MCM5 MCM6 MCM7 MCM8 MCU MDH1 MDH2 MDN1 ME2 MECR MED24 MEIS2 MELK MEST METTL1 METTL13 METTL15 METTL2A METTL2B METTL5 MFSD1 MFSD2A MGST1 MGST2 MIEF1 MIMS1 MINPP1 MIPEP MIS18A MIS18BP1 MIX23 MKI67 MKKS MKS1 MLC1 MLEC MMACHC MMS22L MND1 MNS1 MPHOSPH6 MPO MPV17 MRE11 MRM2 MROH6 MRPL12 MRPL15 MRPL18 MRPL24 MRPL3 MRPL33 MRPL35 MRPL37 MRPL4 MRPL42 MRPL45 MRPL46 MRPL48 MRPL51 MRPL58 MRPS16 MRPS23 MRPS25 MRPS31 MRPS33 MRPS34 MRTO4 MS4A3 MS4A6A MSANTD4 MSH2 MSH6 MSMO1 MSRB3 MTARC1 MTBP MTCH2 MTFR1 MTFR2 MTHFD1 MTHFD1L MTHFD2 MTIF2 MTX2 MYB MYBBP1A MYBL2 MYO10 NAA10 NABP2 NANS NAPEPLD NARS1 NARS2 NASP NAT10 NAXE NCAM2 NCAPD2 NCAPD3 NCAPG NCAPG2 NCAPH NDC1 NDC80 NDFIP2 NDUFA8 NDUFAB1 NDUFAF1 NDUFAF4 NDUFB10 NDUFB3 NDUFB5 NDUFB9 NDUFC2 NDUFV1 NECTIN1 NEFH NEIL3 NEK2 NEMP1 NETO2 NFS1 NGLY1 NHLRC2 NHP2 NIFK NIP7 NIPSNAP3A NIPSNAP3B NIT2 NKAPD1 NLN NNT NOB1 NOC2L NOC3L NOL6 NOLC1 NOM1 NOP14 NOP16 NOPCHAP1 NPM3 NR2C2AP NR2F2 NREP NRG4 NSD2 NSDHL NT5DC2 NT5DC3 NTPCR NUBPL NUCB2 NUDCD1 NUDT12 NUDT13 NUDT6 NUDT7 NUF2 NUFIP1 NUP107 NUP155 NUP160 NUP188 NUP35 NUP37 NUP42 NUP43 NUSAP1 NXF3 NXT2 OCRL OGFOD1 OIP5 OLR1 ORC1 ORC5 ORC6 ORM1 OSBPL1A OSGEP OSGEPL1 OSTC OTUD6B OXCT1 P2RY2 P4HB PA2G4 PAAF1 PACC1 PAICS PAK1IP1 PALB2 PAPSS1 PARK7 PARP1 PARPBP PAXIP1 PBK PCBD1 PCCB PCGF6 PCNA PCOLCE2 PCYT2 PDCD11 PDCD2L PDCD5 PDHA1 PDIA4 PDIA5 PDIA6 PDP2 PDSS1 PES1 PFAS PFDN6 PGM2 PHB1 PHF14 PHF6 PHGDH PIGF PIGM PIGN PIGU PIGW PIWIL4 PKMYT1 PKP4 PLA2G4A PLAC8 PLAU PLD1 PLD6 PLK1 PLK4 PM20D2 PMFBP1 PMS1 PNPO PNPT1 POC1A PODXL2 POFUT1 POGLUT2 POLA1 POLA2 POLD1 POLD2 POLD3 POLE POLE2 POLQ POLR1A POLR1B POLR1C POLR1E POLR1G POLR2H POLR3B POLR3G POLR3H POP1 POT1 PPA1 PPARG PPAT PPIH PPIL1 PPM1G PPP1R14B PPP5C PPRC1 PRAME PRC1 PRDX1 PRDX3 PRDX4 PREPL PRG2 PRICKLE1 PRIM1 PRIM2 PRKDC PRMT1 PRMT3 PRMT5 PRMT6 PRPS2 PRR11 PRTN3 PSAT1 PSMB5 PSMC3IP PSMD14 PSMG1 PSPH PSTPIP2 PTCD2 PTDSS1 PTGFRN PTGR1 PTGR2 PTGR3 PTH2R PTRH2 PTTG1 PUM3 PUS1 PUS10 PUS3 PUS7 PXK PYGL QDPR QRSL1 QSER1 RAB23 RAB44 RACGAP1 RAD18 RAD51 RAD51AP1 RAD51C RAD54L RAD9B RALBP1 RANBP1 RANBP17 RASAL2 RASSF4 RAVER2 RBBP8 RBFA RBL1 RBM28 RCCD1 RET REXO2 REXO4 RFC2 RFC3 RFC4 RFC5 RFT1 RIDA RMI1 RMND1 RNASE3 RNASEH2A RPA4 RPE RPF2 RPGRIP1L RPIA RPL7L1 RPP40 RPRD1A RPS24 RPUSD3 RPUSD4 RRAGD RRM1 RRM2 RRP15 RRP9 RRS1 RSRC1 RTN4IP1 RUMY1 RUVBL1 RUVBL2 RWDD2B SACS SAE1 SASH1 SASS6 SATB2 SCARB1 SCCPDH SCD SCMH1 SCML2 SEH1L SELENOI SEPTIN11 SERBP1 SERPINB10 SERPINB2 SERPINB8 SF3B3 SFXN2 SFXN4 SGO1 SGO2 SHCBP1 SHMT2 SHQ1 SKA1 SKA2 SKA3 SKIC8 SKP2 SLC15A2 SLC16A1 SLC17A9 SLC19A2 SLC1A3 SLC1A4 SLC1A5 SLC22A15 SLC22A16 SLC25A1 SLC25A10 SLC25A15 SLC25A17 SLC25A19 SLC25A39 SLC25A40 SLC26A2 SLC27A2 SLC28A3 SLC29A1 SLC29A2 SLC2A5 SLC35D4 SLC35F2 SLC37A4 SLC38A5 SLC39A11 SLC39A14 SLC39A3 SLC43A1 SLC43A3 SLC44A1 SLC5A6 SLC75A1 SLC7A1 SLC7A11 SLC7A2 SLCO4A1 SLIRP SLX4IP SMAD1 SMAD2 SMARCAD1 SMARCAL1 SMC1A SMC2 SMIM8 SMS SNRNP25 SNRPD1 SNRPF SNRPG SNRPN SOD1 SOHLH2 SORD SPAG5 SPART SPC24 SPC25 SPDL1 SPICE1 SPIN4 SPN SPNS3 SPRED1 SPRED2 SPRY2 SPRYD7 SQLE SRD5A3 SRM SRPK1 SRPRB SSRP1 ST3GAL4 ST3GAL6 STIL STIP1 STK33 STMN1 STOML2 STRBP STT3A SUCNR1 SUPT16H SUV39H1 SUV39H2 SYCP2L TAF4B TARS1 TAS2R3 TAS2R4 TAS2R5 TASL TBCE TCAIM TCF19 TCTN3 TDRD7 TEFM TENT5A TESC TEX10 TEX15 TEX2 TEX30 TFAP4 TFB1M TFB2M TFCP2 TFDP1 TFEC TFRC TGDS THOC7 THOP1 TICRR TIMELESS TIMM13 TIMM21 TIMM50 TIMM8A TIMMDC1 TIPIN TK1 TM7SF3 TMA16 TMEM106C TMEM120B TMEM144 TMEM147 TMEM14B TMEM14C TMEM186 TMEM216 TMEM218 TMEM67 TMEM69 TMEM97 TMTC4 TNPO2 TOM1L1 TOMM22 TOMM34 TOMM70 TOP1MT TOP2A TPGS2 TPI1 TPX2 TRAIP TRAP1 TRHDE TRIM27 TRIP13 TRMT10A TRMT1L TRMT5 TROAP TRPM2 TRUB1 TRUB2 TSEN2 TSLIG3A TTC27 TTF2 TTI1 TTK TTLL12 TUBA1C TUBB TUBG1 TUBGCP4 TUFM TXN TXNL4A TYMS TYW3 UBE2T UBXN8 UCHL3 UCHL5 UCK2 UGDH UGGT2 UHRF1 UMPS UNC13B UNC93B1 UNG UQCC1 UQCC2 UQCRC1 URB1 URB2 USP13 USP14 USP31 UTP11 UTP14A UTP20 UTP4 UTP6 VAMP8 VARS1 VAT1 VBP1 VIT VKORC1L1 VLDLR VRK1 WASF1 WDCP WDHD1 WDR12 WDR17 WDR18 WDR3 WDR35 WDR4 WDR46 WDR5 WDR76 WDR77 WDR89 WEE1 WT1 XPO1 XPO5 XPOT XRCC2 XYLB YIF1A YWHAG YWHAH ZDHHC16 ZDHHC2 ZDHHC9 ZFP62 ZGRF1 ZKSCAN3 ZMPSTE24 ZMYM3 ZMYM4 ZNF146 ZNF175 ZNF197 ZNF215 ZNF221 ZNF229 ZNF234 ZNF248 ZNF260 ZNF280C ZNF283 ZNF285 ZNF311 ZNF367 ZNF382 ZNF404 ZNF470 ZNF473 ZNF480 ZNF485 ZNF512 ZNF518A ZNF519 ZNF566 ZNF605 ZNF607 ZNF616 ZNF649 ZNF667 ZNF670 ZNF692 ZNF706 ZNF717 ZNF724 ZNF772 ZNF780B ZNF790 ZNF850 ZRANB3 ZSCAN20 ZW10 ZWILCH ZWINT
Column: 1471-2164-11-288-S10.XLS-Upregulated_HL60-Gene_Symbol

Genes (1007): AAK1 ABCA5 ABCB1 ABCD2 ABHD2 ABHD4 ABI3 ABLIM1 ABTB1 ACVR1 ADA2 ADAM19 ADAM28 ADAM8 ADGRE1 ADGRE2 ADGRE3 ADGRG1 ADGRG3 ADHFE1 ADM AFF4 AGPAT4 AIM2 AKAP13 AKNA AKT3 ALDH2 ALOX5 ALPL ANK3 ANKDD1A ANKH ANKRA2 ANKRD44 ANXA2 AOAH APBA2 APOBEC3A APOBEC3C APOBEC3G APOL3 APOL6 APPL2 AQP9 ARAP2 ARHGAP21 ARHGAP25 ARHGAP31 ARHGAP5 ARHGEF12 ARHGEF3 ARID3B ARID4B ARID5A ARID5B ARL4C ARL5B ARMCX3 ARMCX6 ARRB2 ARRDC3 ASAP2 ATG2A ATOSA ATOSB ATP1B1 ATP2B1 ATP8A1 ATP8B2 ATXN7 AUTS2 B4GALT1 BACH2 BANK1 BAZ2A BCL11B BCL2A1 BCL6 BCL9 BCL9L BEND2 BEX4 BHLHE40 BIN1 BIN2 BIRC3 BLK BLTP1 BMAL1 BMPR1A BMPR2 BTG1 BTG2 BTLA BTN3A1 BTN3A3 C1orf21 C3AR1 C5AR1 C5AR2 C9orf72 CA5B CACNA2D2 CAMK1D CAMK2D CAMK4 CAPN2 CAPRIN2 CARD11 CARD16 CASP8 CAST CATSPERB CAVIN2 CBLB CCDC186 CCDC69 CCIN CCL28 CCL3 CCL5 CCNL1 CCR4 CCR6 CCR7 CCSER2 CD14 CD163 CD1C CD2 CD200R1 CD22 CD226 CD247 CD27 CD274 CD28 CD300A CD300E CD300LB CD36 CD37 CD3D CD3E CD3G CD40 CD40LG CD44 CD48 CD5 CD52 CD55 CD6 CD69 CD74 CD79A CD83 CD86 CD8A CD8B CD9 CD93 CD96 CD99 CDC14A CDC14B CDC42BPB CDC42SE1 CDC42SE2 CDK17 CDKL5 CDKN1A CDKN1B CEBPB CEMIP2 CEP120 CEP70 CEP85L CFH CFP CHD1 CHD2 CHN2 CHST15 CLEC2B CLEC2D CLEC4A CLEC4E CLEC7A CLIP4 CLSTN3 CLU CMIP CNOT6L COBLL1 CPEB2 CPEB4 CPNE3 CPNE8 CPQ CPVL CREBRF CRISPLD2 CROT CRTAM CRTC3 CSF1R CSF3R CSGALNACT1 CSRNP1 CTC1 CTDSPL CTLA4 CTNNA1 CTSK CTSO CTSS CTSW CTTN CX3CR1 CXCL1 CXCL16 CXCL2 CXCL8 CXCR2 CXCR4 CXCR5 CYFIP2 CYLD CYP27A1 CYP4F3 CYRIA CYSLTR2 CYTH1 CYTH4 CYTIP DAB2 DAPK1 DCAF5 DDIT3 DDIT4 DDX60 DENND11 DENND2D DENND4C DENND6A DGKA DNAJB1 DNM3 DNMBP DOCK10 DOCK9 DOK2 DPEP2 DPP4 DPYD DSE DUSP1 DUSP16 DUSP2 DUSP5 DYNLT1 DZIP3 EBF1 ECE1 ECI2 EEIG1 EGF EGR1 EGR2 EGR3 EIF1AY EIF4A2 EIF4E3 ELAPOR2 ELOVL7 EML4 EMP3 ENC1 ENKUR ENO2 EPB41L2 EPC1 EPHA4 EPSTI1 ERBIN EREG ERMN ETS1 EVI2B EXT1 EZR F13A1 F2R F5 FAAH2 FAM111B FAM169A FAS FBXO32 FBXO33 FCAR FCER1A FCER1G FCGR2A FCGR2B FCGR3A FCHO2 FCMR FCN1 FCRL1 FCRL3 FCRL5 FCRL6 FEM1C FFAR2 FGD3 FGD6 FGFBP2 FGR FHIP2A FMN1 FMNL1 FNIP1 FOS FOSB FOSL2 FPR1 FPR2 FTH1 FXR2 FYB1 FYN G0S2 GAB1 GAB2 GABARAPL1 GABBR1 GALC GALM GARRE1 GATA3 GBP2 GBP3 GBP4 GBP5 GCH1 GCM1 GCNT4 GIMAP1 GIMAP2 GIMAP4 GIMAP5 GIMAP6 GIMAP7 GIMAP8 GLIPR1 GLIPR2 GLT1D1 GLTP GNG11 GNG2 GNLY GPR15 GPR155 GPR171 GPR174 GPR65 GPRASP1 GPRIN3 GPX7 GRAMD1C GRAMD2B GRAP GRAP2 GRK5 GSAP GZMA GZMB GZMH GZMK H2BC14 H2BC21 HABP4 HACD4 HAVCR2 HBB HBEGF HBP1 HCAR2 HCAR3 HCK HCST HDC HECA HEG1 HERPUD2 HHAT HIF1A HIVEP1 HIVEP2 HLA-DMA HLA-DMB HLA-DOA HLA-DPA1 HLA-DPB1 HLA-DQA1 HLA-DRA HLA-E HLA-F HMOX1 HOOK1 HPGD ICAM1 ICOS ID2 IDS IER2 IER3 IFI16 IFI30 IFI44 IFI44L IFI6 IFIH1 IFIT1 IFIT2 IFIT3 IFIT5 IFITM1 IFITM2 IFITM3 IFNG IGF2BP2 IKZF3 IL10RA IL12RB1 IL12RB2 IL18R1 IL18RAP IL1B IL1R1 IL1R2 IL2RB IL2RG IL32 IL33R IL4R IL6ST IL7R INPP4B INPP5K IQSEC1 IRAG2 IRF1 IRF4 IRF9 ISG20 ITGA2B ITGAM ITGAX ITGB3 ITGB7 ITK ITPKB ITPR3 ITSN2 JADE2 JAK1 JAK3 JAML JAZF1 JCHAIN JMJD1C JMJD6 JMY JOSD1 JUN JUNB JUND KAT2B KCNA3 KCNJ15 KDM5D KDM6B KDM7A KIAA0040 KIAA0513 KIF13A KIF16B KIF21A KLF11 KLF12 KLF2 KLF3 KLF4 KLF6 KLHL24 KLHL5 KLRB1 KLRC3 KLRD1 KLRF1 KLRG1 KRT23 KYNU LAMB3 LAX1 LBH LCK LCP2 LEF1 LFNG LGALS3BP LGALSL LILRA3 LILRA5 LILRB1 LILRB2 LIPN LITAF LMTK2 LOC400499 LPAR6 LPIN1 LPP LRIG1 LRP1 LRP10 LRRC25 LRRK2 LSP1 LTBP1 LY9 LY96 LYN MAFB MAFF MAL MAML2 MAN1A1 MAP1LC3B MAP1LC3B2 MAP3K1 MAP3K2 MAP3K3 MAP3K8 MAP4K1 MAPK13 MARCKS MBD5 MBNL2 MBOAT2 MCL1 MCOLN2 MCTP2 MCUB MEF2C MEFV MFSD6 MGAM MID2 MIER2 MINDY3 MMD MME MMP25 MMRN1 MORC4 MOV10 MPEG1 MPP7 MPZL2 MS4A1 MSR1 MTSS1 MTX3 MVP MX1 MX2 MXD1 MYO1D MYO1F MYO6 N4BP2L1 NABP1 NAMPT NAP1L2 NCAM1 NCF2 NCKAP1 NCOA1 NCOA2 NDEL1 NEDD9 NELL2 NEO1 NFIL3 NFKB2 NFKBIA NFKBIZ NIBAN1 NKG7 NLRP1 NMT2 NOD2 NR1D2 NR3C2 NR4A1 NR4A2 NR4A3 NRGN NUAK2 NUMB OAS1 OAS2 OAS3 OASL OAT OPTN OSBPL11 OSM OTUD1 P2RY10 P2RY13 P2RY14 PACS1 PAG1 PAPSS2 PARP12 PARP14 PARP15 PARP9 PATJ PATL2 PAX5 PBX4 PBXIP1 PCCA PCGF5 PDE4B PDE5A PDGFD PDK4 PDLIM1 PDZD4 PECAM1 PELI1 PER1 PFKFB2 PFKFB3 PGGHG PHACTR2 PHF1 PHLDB2 PHOSPHO1 PIK3IP1 PIK3R1 PIK3R5 PILRA PIM1 PIM2 PIP4K2A PLAAT4 PLCG1 PLCL1 PLEKHA1 PLEKHA5 PLEKHF1 PLEKHG1 PLEKHM1 PLEKHO1 PLEKHO2 PLIN2 PLK2 PLK3 PLSCR3 PLXDC2 PLXNC1 PNPLA8 PPARD PPBP PPM1M PPP1R15A PPP1R16B PPP2R2B PPP3CC PRDM1 PRF1 PRKAR2B PRKCE PRKCH PRKCQ PRKD2 PRSS23 PTCH1 PTGDR PTGS2 PTK2 PTPRC PTPRE PTPRM PXN PYHIN1 QPCT R3HDM4 RAB11FIP4 RAB27B RAB30 RAB43 RAB8B RABGAP1L RADX RALGAPA1 RAP1GAP2 RAPGEF2 RASA2 RASGRF2 RASGRP1 RASGRP3 RASSF3 RASSF5 RCAN3 REC8 REL RELB REPS2 RESF1 RFTN1 RGS1 RGS2 RHBDD2 RHBDF2 RHOB RHOH RHOQ RICTOR RIMKLB RIN2 RIPK2 RIPOR2 RIT1 RNASEK RNF103 RNF144B RNF149 RNF157 RNF166 RNF19A RNF19B RNF213 RNF217 RORA RSAD2 RTL8A RTL8C RUBCN RUNX3 S100A10 S100A12 S100A4 S100A8 S100A9 S100Z S1PR1 SAMD12 SAMD3 SAMD8 SAMD9 SAMD9L SAMSN1 SARAF SASH3 SATB1 SCIMP SCML1 SCRN1 SEC14L1 SEC14L2 SEC61A2 SECTM1 SELL SELP SELPLG SEPTIN1 SERINC1 SERPINA1 SERPINB9 SERTAD1 SGK1 SGPP1 SGSH SGTB SH2D1A SH2D1B SH2D2A SH3BGRL2 SH3BP5 SHFL SIDT1 SIGLEC10 SIGLEC9 SIK1 SIPA1L1 SIT1 SKAP1 SLA SLA2 SLAIN1 SLAMF1 SLAMF6 SLAMF7 SLC11A1 SLC12A6 SLC15A3 SLC16A6 SLC18B1 SLC2A3 SLC30A4 SLC35D2 SLC37A1 SLC37A3 SLC40A1 SLC41A1 SLC43A2 SLC44A2 SLC46A3 SLC49A4 SLC4A4 SLC4A5 SLC7A7 SLC9A9 SLCO3A1 SLFN12L SLFN14 SLFN5 SMAD7 SMAP2 SMCR8 SNCA SNN SNRK SNX24 SNX9 SOCS3 SOD2 SP100 SP110 SP140 SP140L SPARC SPATA13 SPATA6 SPOCK2 SRSF5 SSH2 ST3GAL1 ST3GAL5 ST6GALNAC2 ST8SIA6 STAM STAP1 STAT3 STAT4 STAT5A STAT5B STEAP4 STK17A STK17B STK40 STX11 SULF2 SULT1B1 SUN2 SUSD6 SYNE1 SYNE2 SYT11 SYTL2 SYTL3 TAF7 TAGAP TANK TAP1 TAS2R43 TBC1D10A TBC1D10C TBC1D9 TBXAS1 TC2N TCF7 TCF7L2 TCP11L2 TES TESPA1 TGFB1 TGFBI TGFBR2 TGFBR3 THBS1 THEMIS THEMIS2 TIAM1 TIGIT TIMP1 TIMP2 TLCD4 TLE3 TLE5 TLR1 TLR6 TLR8 TM4SF19 TMBIM1 TMCC3 TMEM140 TMEM154 TMEM176A TMEM176B TMEM243 TMEM263 TMEM45B TMEM71 TMEM88 TNFAIP2 TNFAIP3 TNFRSF14 TNFRSF1B TNFSF10 TNFSF8 TNIK TNIP3 TOB1 TOM1 TOX TP53 TP53INP1 TPM3 TRA TRAF1 TRAF5 TRANK1 TRAT1 TREM1 TRIB2 TRIM22 TRIM23 TRIM38 TRPC1 TRPS1 TSC22D3 TSHZ2 TSPAN5 TTC39B TTN TUBB1 TUT7 TWF1 TXK UBA7 UBASH3A UBL3 UST UTRN VAMP2 VCAN VIM VNN1 VNN2 VSIG1 VSIR VSTM1 WIPF1 WIPI1 WSB2 WWC3 XAF1 YPEL3 YPEL5 ZAP70 ZBTB1 ZBTB18 ZBTB20 ZBTB25 ZBTB38 ZBTB4 ZC3H12A ZDBF2 ZDHHC18 ZFP36 ZFP36L1 ZFYVE16 ZHX2 ZNF185 ZNF394 ZNF43 ZNF483 ZNF518B ZNF532 ZNF682 ZNF827 ZNF831 ZNF844 ZNFX1 ZSCAN16 ZSWIM6
Column: 1471-2164-11-288-S10.XLS-Downregulated_HL60-Gene_Symbol

Genes (26): ABCC5 ACVR2B ADAMTS3 ARRDC4 BZW2 CDC25A CIT CLCN3 CLDN12 CPEB1 DCBLD2 E2F7 GALNT7 HIC2 IGF2BP3 LIN28B MEIS2 NEDD4 PDIK1L PHF6 PTGFRN RELN SATB2 SGMS1 SPRED1 STRBP
Column: 1471-2164-11-288.nxml--Genes_targeted_by_3_or_more_downregulated_miRNAs_in_K562
Caption: of the miRNA biogenesis genes (RNASEN, DGCR8, XPO5, RAN) in K562 cell line (Table **3**)  Altered levels of miRNA biogenesis and miRISC components in K562 and HL60DROSHA (RNASEN)DGCR8XPO5RANDICER1

Genes (7): BCL11A EDEM3 GALNT7 MEIS2 PHF6 PTGFRN SATB2
Column: 1471-2164-11-288.nxml--Genes_targeted_by_3_or_more_upregulated_miRNAs_in_HL60
Caption: of the miRNA biogenesis genes (RNASEN, DGCR8, XPO5, RAN) in K562 cell line (Table **3**)  Altered levels of miRNA biogenesis and miRISC components in K562 and HL60DROSHA (RNASEN)DGCR8XPO5RANDICER1

Genes (34): ARID3B ARRDC3 ATOSB BAZ2A CCR7 CD200R1 CEMIP2 CPEB2 CPEB4 DUSP16 EGR3 EPHA4 FOS GCNT4 GPX7 IGF2BP2 ITGB3 KLHL24 LRIG1 MAP3K3 MYO1F PPP1R16B PRKCE RAB11FIP4 SLAMF6 SLC30A4 SLC35D2 SLC4A4 SMAD7 SNN STK40 SYT11 TRIB2 UTRN
Column: 1471-2164-11-288.nxml--Unnamed_4
Caption: of the miRNA biogenesis genes (RNASEN, DGCR8, XPO5, RAN) in K562 cell line (Table **3**)  Altered levels of miRNA biogenesis and miRISC components in K562 and HL60DROSHA (RNASEN)DGCR8XPO5RANDICER1

Genes (7): ANK1 DNM1 EVL LIN7A MCM7 PTK2 SHOC2
Column: 1471-2164-11-288.nxml--K562
Caption: of the miRNA biogenesis genes (RNASEN, DGCR8, XPO5, RAN) in K562 cell line (Table **3**)  Altered levels of miRNA biogenesis and miRISC components in K562 and HL60DROSHA (RNASEN)DGCR8XPO5RANDICER1

Paper: PMC2885365 (part 2 of 2)
